Gene lists read by software from the paper's tables and supplementary files (Rummagene). Names were converted to human gene symbols, whatever the organism studied; row order is not kept.

Genes (62): ADK, AMPD3, AP3S1, B4GALT2, B4GALT4, CCL5, CCR9, DYRK1B, EIF1AX, EIF2S1, EIF2S2, EIF2S3, EIF3A, EIF4A1, EIF4A2, EIF4E, EIF4G3, F2R, F3, F5, GLI1, GLI3, GSK3B, HPRT1, IFNG, IL10RA, IRF1, IRF2, IRF6, IRF7, IRF9, KLHL21, MAN1C1, MAP2K4, MAPDA, MAPK3, MCFD2, MGAT2, MGAT3, MGAT4A, MGAT4B, MPPED2, NSMAF, PLAT, PNP, PRKACB, PRKAR1A, PRKAR2B, PROC, PROS1, PTCH1, RAB27A, SAR1B, SEC13, SEC23A, SEC24B, SMO, ST8SIA6, SUFU, TFPI, TGFBR1, TNFRSF1A
Column: main.nxml--α
Caption: <35%. Many of the genes encompassing these 13 genesets have various and/or unidentified functions (**Table 2**)  Top 13 genesets with minimum cross validated error rate <0.35 in penalized regression models of HAI response0.8TGFBR10.5ADALADKAMPD3HPRT1PNPMAP2K4MAPK3NSMAFTNFRSF1ACCR9IFNGIL10RADYRK1BGLI1GLI3GSK3BPRKACBPRKAR1APRKAR2BPTCH1SMOSUFUAP3S1KLHL21MPPED2RAB27AF2RPLATPROCPROS1TFPIEEF2 KEIF1AXEIF2S1EIF2S2EIF2S3EIF3AEIF4A1EIF4A2EIF4EEIF4G3F3F5CCL5IRF1IRF2IRF6IRF7IRF9B4GALT2B4GALT4MAN1C1MCFD2MGAT2MGAT3MGAT4AMGAT4BSAR1BSEC13SEC23ASEC24BST8SIA6

Genes (66): ACSF3, AHRR, AP1M2, AP3S1, ARHGEF10, ATP13A4, CACTIN, CCDC106, CD22, CENPV, CEP295, CTAGE1, CUL1, DUSP18, DVL1, FAM177B, FAM24B, FBXL18, GADD45GIP1, GET3, GRPEL2, GTF2H4, HPRT1, INIP, ISL2, KAT2B, KRI1, KRT73, LIAT1, LIG1, LRWD1, MBTPS1, METTL26, MLST8, MRPL38, MRPL44, MTA1, NCKIPSD, NEK8, NUDT2, PCBD1, PEF1, PHF2, PKIG, PMS2, QTGAL, RDX, SCRIB, SFXN3, SHISA4, SLC38A12, SLC38A9, SLC66A3, SNX22, SPATA24, SPIRE1, SPNS2, TMED5, TNNT1, TTC27, VPREB3, ZFAND6, ZIK1, ZNF502, ZNF608, ZNF880
Column: mmc1.docx-0-Gene
Caption: Supplementary Table S1

Paper: PMC4946173
